Paper: PMC11682742
Source: Rummagene, which extracts columns of genes from supplementary tables. Genes are given as human symbols even where the study used another organism, and not in the table's order.

Column: OpenVetJ-14-2970.nxml-Table_8-Compound
Genes (9): CYP19A1, NR3C1, PTPN1, HMGCR, FAAH, HSD11B2, AR, HSD11B1, CYP17A1

Column: OpenVetJ-14-2970.nxml-Table_10-Compound
Genes (9): ADRA2C, RPS6KA3, NOX4, NQO2, CA7, CA2, CA12, ACHE, CA4
